Paper: PMC11754404
Gene lists read by software from the paper's tables and supplementary files (Rummagene). Names were converted to human gene symbols, whatever the organism studied; row order is not kept.

Column: fcell-12-1520429.nxml-TABLE_1-Unnamed_0
Genes (19): ATG5, ATP5F1B, BCL2, CASP3, CASP8, CAT, CD44, CYBB, GAPDH, MAP1LC3A, NRF1, PRDX2, PTGS1, PTGS2, PTX3, SOD1, SOD2, TFAM, UCHL1
